Paper: PMC12583820
Source: Rummagene, which extracts columns of genes from supplementary tables. Genes are given as human symbols even where the study used another organism, and not in the table's order.

Column: 41433_2025_Article_3981.nxml-Table_1-Gene
Genes (24): CNGA1, POMGNT1, CFAP410, ZNF408, PCARE, CDHR1, EYS, CRB1, BEST1, PDE6C, CNGB1, USH2A, REEP6, MYO7A, GUCY2D, LRP5, MERTK, FSCN2, AIPL1, KCNJ13, CDH23, RDH5, PDE6B, PDE6A

Column: 41433_2025_Article_3981.nxml-Table_2-Gene
Genes (22): AIPL1, AHI1, SPG7, TULP1, CNGA1, NRL, VPS13B, ARHGEF18, RPGRIP1, MYO3A, ATF6, USH2A, NPHP4, MKS1, NPHP1, RPGR, ARSG, PDE6B, HK1, RDH12, ABCA4, CERKL

Column: 41433_2025_3981_MOESM2_ESM.xlsx-Resolved_cohort-Unnamed_7
Genes (66): CNGB1, KIF11, LCA5, ABCC6, TYR, ABCA4, RPGRIP1, RLBP1, NMNAT1, TTC8, PRCD, COL11A1, RDH12, BEST1, CEP290, MFRP, TOPORS, RHO, RPE65, IMPG1, PRPH2, KIZ, GUCY2D, CDH23, CACNA1F, RP1, RP1L1, CERKL, JAG1, GNAT1, CNGA3, PDE6A, CRX, MT-ATP6, RPGR, HK1, PDE6C, COL2A1, SNRNP200, ADGRV1, ABHD12, FAM161A, OAT, BBS1, NR2E3, RP2, PDE6B, CEP78, CYP4V2, CHM, USH2A, PROM1, SPATA7, CRB1, CLN3, MYO7A, RS1, CDHR1, PRPF8, CNGB3, PRPF31, CNGA1, NYX, AHI1, EYS, REEP6
